Paper: PMC11100188
Source: Rummagene, which extracts columns of genes from supplementary tables. Genes are given as human symbols even where the study used another organism, and not in the table's order.

Column: 12920_2024_Article_1885.nxml-Table_1-Node
Genes (21): KCNJ6, MT-CYB, SLC18A1, DCN, OTX2, ISL1, PITX3, DDC, SLC18A2, ELN, MT-CO2, ESR1, KRT14, COMP, FMOD, DRD2, SLC6A3, LAMB1, CILP, LUM, TH

Column: 12920_2024_1885_MOESM1_ESM.docx-2-Gene_Name
Genes (18): SLC35D3, IGSF3, HSFX1, JUND, NTSR1, SLC6A3, PROX1, MPZ, MYLK4, HSFX2, KIF24, PITX3, CLDN19, SDC1, SLC18A2, PRX, ALDH1A1, DCLK3
